Source: Rummagene, which extracts columns of genes from supplementary tables. Genes are given as human symbols even where the study used another organism, and not in the table's order.

Genes (138): SLC25A39, ADNP2, CYB5D2, TRIB3, TMEM158, PTGES, ALDH3A1, CIB1, ATP6AP2, CARD10, KPNA3, TFAM, GPD1L, DDAH1, HMMR, VPS36, THAP12, MTPN, RAP2A, AIDA, MRPS7, RTL8A, TSR2, SAR1A, MRPL14, COX17, ZDHHC7, C5, ARL5A, PBX3, CLTA, VBP1, TAX1BP3, AASDHPPT, FBXO21, TMEM245, MARCKS, CCT2, ID1, XPO5, CHCHD4, MYL12A, WRAP73, MCUR1, CLPTM1L, SMAP2, CNN2, COL4A1, FAM171A1, SLC25A1, SLC30A7, SLC4A11, ANKRD46, TMEM203, PPP2R5E, EXOSC7, APLP2, SDC1, EHD1, CPA4, SPRED1, CERS6, FAM3C, MED30, IAH1, TMED3, NEDD4L, DENND11, WARS1, CHUK, SNRNP27, CHIC2, AP2S1, YOD1, SFT2D1, ABLIM1, HNRNPA0, STK4, SARAF, ATP6V1D, ITGA6, TRMT112, TDG, PIP4K2A, NSMF, CDCA5, DENR, UBA5, NIPA2, ANXA2, UROS, BLMH, UBE2C, ITGB2, ZFAND2B, ARHGEF3, TBC1D9B, PIGC, IL6, COMMD7, CCT5, EI24, SMS, MDC1, KCTD20, CAP1, RUVBL1, ST13, DNM1L, FAM53C, MCOLN2, EDEM1, CBL, GOLT1B, TNFAIP1, MRGBP, MARCKSL1, ARF5, IMP3, HDHD5, FAF2, FOXQ1, RAI14, SLC61A1, S100A2, REEP5, CDCP1, SLC35D2, STAMBPL1, BCL7B, TMEM150A, KRT81, PGM2, CRELD2, DENND5B, ITGA10, MED28, USP4
Column: 12864_2016_2869_MOESM4_ESM.xls-MDA-MB-231-Symbol; 12864_2016_2869_MOESM4_ESM.xls-MCF10A-Symbol

Genes (8): CHCHD4, RUVBL1, ITGA6, MARCKSL1, CCT5, DGCR8, CAP1, SRF
Column: 12864_2016_2869_MOESM6_ESM.docx-0-Gene

Genes (5): DGCR8, MARCKSL1, RUVBL1, ITGA6, CHCHD4
Column: 12864_2016_2869_MOESM6_ESM.docx-1-Gene

Paper: PMC4977694
